Paper: PMC13521861
Source: Rummagene, which extracts columns of genes from supplementary tables. Genes are given as human symbols even where the study used another organism, and not in the table's order.

Column: v1.xml-Table_3-IEI_diagnosis
Genes (5): ITK, DCLRE1C, RASGRP1, DOCK8, GIMAP5
